Paper: PMC6918693
Source: Rummagene, which extracts columns of genes from supplementary tables. Genes are given as human symbols even where the study used another organism, and not in the table's order.

Column: v1.xml-Table_4-Formulation; v1.xml-Table_5-Formulation; v1.xml-Table_6-Formulation
Genes (6): ATP5PF, F2, F3, F5, F7, F8
